Source: Rummagene, which extracts columns of genes from supplementary tables. Genes are given as human symbols even where the study used another organism, and not in the table's order.

Genes (19): ELK1, ELK3, ELK4, ETV3, ETV5, ETV6, HES1, KLF15, KLF2, KLF3, KLF5, KLF6, NRF1, OTX2, SP9, SREBF1, YY2, ZBTB14, ZNF460
Column: viruses-15-01188.nxml--TF
Caption: heart, lung, nasopharynx and respiratory tract. The total number of common genes is 31. **Table 3**  Final set of 31 Genes and the related organsBlood, Heart, Nasopharynx, Respiratory tractBlood, Nasopharynx, Respiratory tractRPS14ARCN1PRPF6BZW1RPS25NCLHEATR3HNRNPH1NOP58Nasopharynx, Respiratory tractPOM121COQ8APCBP1DYNLL1TECRACTBMMS19PFKPHADHBNasopharynxRPLP2NUP188VAC14NOM1CYC1SEC61A1PSMD2DNAJC7KARS1

Genes (27): ACTB, ARCN1, BZW1, COQ8A, CYC1, DNAJC7, DYNLL1, HADHB, HEATR3, HNRNPH1, KARS1, MMS19, NOM1, NOP58, NUCLEOLIN, NUP188, PCBP1, PFKP, POM121, PRPF6, PSMD2, RPLP2, RPS14, RPS25, SEC61A1, TECR, VAC14
Column: viruses-15-01188.nxml--Organs

Paper: PMC10223727
